Source: Rummagene, which extracts columns of genes from supplementary tables. Genes are given as human symbols even where the study used another organism, and not in the table's order.

Genes (157): ACP1 ACP2 ACP3 ACP4 ACP5 ACP6 ALPG ALPI ALPL CDC25A CDC25B CDC25C CDKN3 CTDSP1 CTDSP2 DUSP1 DUSP10 DUSP12 DUSP14 DUSP15 DUSP16 DUSP18 DUSP19 DUSP21 DUSP22 DUSP29 DUSP3 DUSP4 DUSP5 DUSP6 DUSP7 ENPP2 ENPP3 FBP1 FBP2 G6PC1 G6PC2 G6PC3 ILKAP IMPA1 INPP1 INPP4A INPP5A INPP5E INPP5F ITPA LHPP MINPP1 MTM1 MTMR2 MTMR3 MTMR4 MTMR6 MTMR7 MTMR9 PDP2 PDPR PHOSPHO1 PHPT1 PLPP1 PLPP2 PLPP3 PLPPR2 PNKP PPEF1 PPEF2 PPFIA1 PPFIA2 PPFIA3 PPM1A PPM1B PPM1D PPM1E PPM1F PPM1G PPP1CA PPP1CB PPP1CC PPP1R12C PPP1R13B PPP1R13L PPP1R14A PPP1R14C PPP1R14D PPP1R15A PPP1R16A PPP1R16B PPP1R1B PPP1R2 PPP1R27 PPP1R3A PPP1R3B PPP1R3C PPP1R3D PPP1R7 PPP1R8 PPP2CA PPP2CB PPP2R1A PPP2R1B PPP2R2A PPP2R2C PPP2R2D PPP2R3A PPP2R5A PPP2R5B PPP2R5D PPP2R5E PPP3CA PPP3CB PPP3CC PPP3R1 PPP4C PPP4R3B PPP4R4 PPP5C PPP6C PPP6R1 PPP6R2 PPP6R3 PSPH PTEN PTP4A1 PTP4A2 PTP4A3 PTPA PTPDC1 PTPN1 PTPN11 PTPN12 PTPN14 PTPN18 PTPN2 PTPN21 PTPN22 PTPN3 PTPN4 PTPN5 PTPN6 PTPN7 PTPN9 PTPRA PTPRB PTPRC PTPRCAP PTPRG PTPRN PTPRN2 PTPRO PTPRR PTPRS PTPRT PTPRU PTPRZ1 RNGTT TPTE TPTE2
Column: LSA-2021-01095_TableS2.xlsx-Phosphatase_array-Unnamed_1

Paper: PMC8321701
